Paper: PMC11258247
Source: Rummagene, which extracts columns of genes from supplementary tables. Genes are given as human symbols even where the study used another organism, and not in the table's order.

Column: 42003_2024_6563_MOESM2_ESM.pdf-1-Antigen
Genes (5): CXCR5, CXCR3, CCR6, PDCD1, CD4

Column: 42003_2024_6563_MOESM4_ESM.xlsx-12clusters_markers-gene
Genes (417): SRSF11, MX1, THEM4, RORA, FABP5, SMCO4, FOS, PSMB9, CLSPN, CCR7, LAP3, PSME1, HLA-B, LDLRAP1, JUNB, TOX, SF1, EIF2AK2, IFI35, IKZF2, REL, RHOG, CANX, CBLB, AHNAK, PSMB8, RPA3, NR3C1, CCL5, HLA-C, CCR6, BBLN, DYNLT3, ARHGAP45, STMN1, CD200, MT2A, GBP4, MKI67, EML4, PLEK, CNN2, CCNH, NACA, TPR, TSPYL2, CORO1A, CTSC, GNAI2, SP110, COMMD6, DDIT4, LNPEP, TOX2, RBM39, CHI3L2, ARPC2, SAMD9L, H4C3, UBA52, HERPUD1, NME2, ANXA2, VIM, APOBEC3G, SP100, JUN, CLK1, TMEM106C, MAF, ZNF292, TNFSF10, TK1, CLEC2B, CXCR4, CENPM, CEMIP2, PDIA3, TMSB10, IL21, PTTG1, CORO1B, H2AZ1, CD48, PLAAT4, CAPG, GBP2, GBP1, ACTG1, PIM1, LDHB, PABPC1, TXNIP, CLDND1, PPP1CA, HSPA5, CD28, SPOCK2, TIGIT, PSME2, CTLA4, ITM2B, PARP14, SAMD3, WSB1, SCGB3A1, UBL5, RRM2, S100A4, GZMK, TUBB, CHD1, LTB, ARGLU1, DNAJA1, ITGAL, ZFP36, DUT, IL6ST, S100A11, CENPU, PAXX, EEF1B2, POU2AF1, GINS2, TRIM22, GBP5, SRGN, SRSF7, IFI16, SHFL, TUBB4B, SLC40A1, XAF1, PNN, MAGEH1, TTC39C, CMC1, UBC, SLC9A9, SRRT, MX2, GMFG, CALM1, HMGB1, SSH2, ETS1, LIME1, JMJD1C, KLRG1, TMA7, TENT5C, DTHD1, ISG15, STAT1, GNAS, KLF6, HCST, MYL6, PDCD1, OAS2, COX5A, JPT1, LRRFIP1, IFI44, EEF1G, CRIP1, EEF1A1, SMC4, CD69, HSPD1, MBNL1, DEK, CD82, ICOS, STAM, ANKRD44, HSP90AB1, SMG1, CTSW, SHMT2, SRRM2, IFITM2, CFL1, STAT2, NASP, CASP1, EEF1D, ZNF331, NDUFA1, HLA-DPA1, ANP32E, LY6E, ANXA1, PLP2, FLT3LG, PNISR, S100A6, MCM5, IKZF3, LYAR, COTL1, HLA-DRB1, RANBP1, IL32, MAT2B, LGALS1, GZMM, IL10RA, CENPF, IFI44L, ASH1L, PARP9, GZMA, HLA-DRB5, RBM25, EEF2, APMAP, TAGLN2, PTGER2, TSC22D3, MACF1, LPP, TUBA1B, EPSTI1, USP15, SELL, MAL, FUS, ACTB, CLIC1, FOXP3, ARPC1B, S1PR1, PLSCR1, ARAP2, IFITM3, HSP90AA1, C12orf57, TOMM7, PCLAF, TYMS, CACYBP, UCP2, CD63, ASF1B, PPP2R5C, TC2N, AP3S1, PFDN5, YWHAB, TMSB4X, HSPE1, SH2D1A, ITGB1, TAP1, LGALS9, AQP3, PIM2, STAT3, NABP1, CD79A, OAS3, PFN1, TTC14, DNAJB4, ITGA4, IFI6, CDCA7, GPRIN3, SAT1, BTG2, TXN, NKG7, JUND, FCRL3, BIRC3, TLE5, CXCR3, MCM3, FLNA, LSP1, ATP5ME, SON, PET100, ID3, DNPH1, HELLS, RSRP1, HSPA6, NCOR2, FEN1, HERC5, USP10, FKBP11, GSTP1, NDUFA12, DDX60L, HMGB2, EPB41, DHFR, TPT1, FAU, PCNA, BST2, RAPGEF6, KLF2, FXYD5, ZWINT, RGS2, PSAP, DDX60, HLA-DRA, EIF3L, SIRAL2, DNAJB1, IFRD1, TNFAIP3, PHF11, GIMAP1, GLIPR2, CXCL13, SLC38A2, CALR, SAMD9, TLN1, SLC25A5, HSPA1B, FAAH2, H2AZ2, CXCR5, NFKBIZ, IDS, SLC2A3, H1-5, IFITM1, ARHGEF1, CMTM6, BATF, NPM1, DRAP1, LEF1, GNG4, LITAF, KLRB1, CD99, CD74, HMGN2, HSPH1, MAP3K8, NUSAP1, PTPRC, ARPC3, GIMAP7, TIMP1, HSPA1A, POLR2J3, VMP1, S100A10, ISG20, TMPO, CTSH, NOSIP, NKTR, IRF7, MYH9, RTP5, RACK1, SKAP1, RNF214, UGP2, IL7R, UBE2L6, RNF19A, NUDT1, TNFRSF4, RNF213, NR4A1, CST7, TPI1, SPTAN1, CISH, EMP3, GK, OAS1, DUSP1, MYL12A, ANKRD12, DDX17, OASL, RTKN2, GLRX, NCF4, ADAM10, CHORDC1, ZFP36L1, CD27, MYC, HLA-DPB1, FTL, CCNL1, ITM2A, HLA-DQB1, ICA1, EIF3E, CARD16, GIMAP5, MT1E, ITGB2, GAPDH, MCM7, NR4A2, CD52, SERF2, SH3BGRL3, NOP53, GIMAP4
